Paper: PMC5725250
Gene lists read by software from the paper's tables and supplementary files (Rummagene). Names were converted to human gene symbols, whatever the organism studied; row order is not kept.

Column: v1.xml-Table_3-Gene_Symbol
Genes (16): CACFD1, CEBPB, FANCD2, GSTM3, HCRTR1, HDDC2, LRMDA, MACO1, MRPL19, NTNG1, NUDT4, PEX6, PNMA8A, PPP1R3C, SULT1A2, UBE2T
